Gene lists read by software from the paper's tables and supplementary files (Rummagene). Names were converted to human gene symbols, whatever the organism studied; row order is not kept.

Genes (5): MCAM, NGFR, NT5E, PTPRC, THY1
Column: ntnov10p0142s1.pdf-0-CD105

Paper: PMC13540277
